Paper: PMC9949149
Gene lists read by software from the paper's tables and supplementary files (Rummagene). Names were converted to human gene symbols, whatever the organism studied; row order is not kept.

Column: nihpp-2023.02.16.528892v1.nxml--Gene_name
Caption: master mix (A46109) by using QuantStudio™ 5 qPCR system (ThermoFisher, A34322) with specific primers (**Table 2**)  List of primers for anti- and pro-apoptotic markersBCL2MCL1BAXBADGAPDH
Genes (5): BAD, BAX, BCL2, GAPDH, MCL1
